Paper: PMC7367458
Gene lists read by software from the paper's tables and supplementary files (Rummagene). Names were converted to human gene symbols, whatever the organism studied; row order is not kept.

Column: pone.0235838.s002.xlsx-Supplementary_Table_S2-Unnamed_2
Caption: on student t-test yielded 122 DEPs with p-value <0.05 and fold-change >1.5 (Fig 3B; **S2 Table**)  List of the differentially expressed proteins (DEPs) in verification phase.(XLSX)  Click here for additional data file
Genes (101): NBL1, FTH1, AGT, IGLL5, GNAS, MARCKS, PRL, AZGP1, S100A11, ORM1, LAMB2, CNTN6, APOD, VTN, ALB, GSN, MRC2, LTBP1, APOA1, C4A, LGALS1, MAN2A1, SVEP1, COMP, LSR, TGFBR3, ADAM12, ATRN, ORM2, SBSN, SHISA5, HSPG2, ADAM10, APOB, CST3, RCN3, COL5A1, PRSS8, FBLN7, IGF2, C9, SPRR1A, OGN, PRDX1, KRT8, LYVE1, BASP1, SULF2, FGA, CADM4, HEXB, SPP1, IGFBP2, GALNT2, LMAN2, PTK7, SERPINF1, FLNA, GRN, C3, GC, F11R, VMO1, ISG15, SPRR3, ANXA2, CHRDL1, SPINT1, YWHAE, IL1R2, CPA1, CSF1R, ITIH1, LOC102724971, SERPINA1, TFRC, TF, SERPINE1, CPN2, FBN1, COL6A3, TGFBI, SPINK1, DAG1, AMBP, TGFBR2, PLTP, TGM2, ECM1, LCAT, FETUB, ADGRG6, MAN1A1, DLK1, TNMD, YME1L1, RAB11FIP1, COL6A1, FNIP2, ICAM2, CP

Column: pone.0235838.s001.xlsx-Supplementary_Table_S1-Unnamed_3
Caption: yielded 44 differentially expressed proteins (DEPs) with p-value <0.05 and fold-change >1.5 (Fig 2C; **S1 Table**)  List of the differentially expressed proteins (DEPs) in discovery phase.(XLSX)  Click here for additional data file
Genes (37): APOC3, APOC1, FLNA, EFEMP2, APOC2, ORM1, PDIA6, APOH, SPTAN1, MFAP4, CLIC3, CFI, FN1, SVEP1, VTN, APOA1, SERPINB2, CLU, S100A11, F13B, KRT1, LOXL3, CST3, TKT, RAC2, DAP3, SUSD5, VSIG4, RETN, HEBP2, YWHAQ, LCAT, CHGA, TGM2, C9, LAMC3, NOTCH3

Column: pone.0235838.s003.xlsx-Supplementary_Table_S3-Supplementary_Table_S3_List_of_the_differentially_expressed_proteins_DEPs_overlapped_in_both_discovery_and_verification_phases
Caption: among these, 4 proteins (SVEP1, LCAT, TGM2, and FLNA) showed the same expression pattern (**S3 Table**)  List of the differentially expressed proteins (DEPs) overlapped in both discovery and verification phases.(XLSX)  Click here for additional data file
Genes (10): CST3, APOA1, TGM2, VTN, S100A11, LCAT, C9, SVEP1, FLNA, ORM1
